Paper: PMC13347149
Source: Rummagene, which extracts columns of genes from supplementary tables. Genes are given as human symbols even where the study used another organism, and not in the table's order.

Column: BRB3-16-e71594-s001.xlsx-S7-symbol; BRB3-16-e71594-s001.xlsx-S7-HUGO
Genes (459): ACTR5, IFRD2, SEC63, ATP6V0A2, NGEF, ZSWIM6, DOCK3, NOSIP, ERCC8, HEMK1, PBRM1, SLC22A7, STAT6, TLCD3B, RRP36, HIRIP3, MSL2, GDPD3, ZNF804A, HSPE1, MYO1C, ALAS1, QTMAN, PPP2R3A, RUVBL2, KNTC1, RILPL2, ANAPC7, HCAR1, DEPDC1B, CTNND1, ARL3, EFHD1, HSPD1, AGAP2, COXFA4L2, NCK1, GLRA1, LPAR2, KCNJ13, VSIG2, C10orf95, SHMT2, STAG1, RCCD1, REEP3, NDUFA13, RFT1, CYP17A1, SNAP91, CDK2AP1, FOXO3, SMTNL1, L3MBTL2, RPL13A, CILP2, RILPL1, FXR1, CLCN3, UBE2D3, SLC32A1, SLC45A1, ADAMTSL3, GLTP, CCDC62, CNTF, BTBD18, IREB2, TSFM, MAPKAPK3, NEK4, NPRL2, SNORC, TLR9, SEMA3F, CISD2, TCTN1, SLC28A1, DPYD, SNX8, SUGP1, SMIM15, WDR82, PLCH2, VPS33A, MSANTD2, PCGF6, CSTPP1, GNAI2, MTRFR, IPO13, DNAJC19, GNMT, PTK7, NMB, ATP13A1, C3orf18, SLX1B, SF3B1, ACE, ALDH16A1, RBM6, TRAIP, NT5DC2, TMEM219, ARL6IP4, PTPRU, HYAL3, CENPE, SCAF1, MMP16, GPM6A, SH3RF1, GIT2, VRK2, NAGA, DOCK4, MBD6, ARL5B, SBNO1, CLIP1, ITIH3, EMP2, LSMEM2, NISCH, PPP1CC, TMTC1, PBX4, GMIP, GBF1, CLP1, TAOK2, STAB1, PRRG2, WSCD2, FANCL, GNL3, INO80E, YWHAE, SPCS1, RCN3, TDRD9, CLU, CACNA1D, FIMP1, CNNM2, ATP2A2, ARPC3, BANK1, ARFGAP2, TUSC2, VPS29, HVCN1, MAD1L1, PRKCD, CHST1, GMPPB, INA, PCDH17, TSNARE1, HPF1, HARBI1, PSMC3, DNAH10, NUDT1, NXPH4, DRD2, YPEL4, FURIN, GRM3, CRIP3, ITIH4, SUFU, NT5C2, MPHOSPH9, KIF26A, PPP1R13B, ANKRD44, AFG1L, LAPTM5, FTCDNL1, NEK1, LRP1, MADD, R3HDM2, PHF7, B4GALT2, CHRNA2, SLC35G2, MON1A, CYP2D6, CKAP5, CCDC39, ANKRD13A, STIMATE-MUSTN1, GOLGA6L4, SEC11A, CDHR4, SPATS2L, BRINP2, KLC1, RERE, DNAH1, ATP6V0B, JMJD1C, DDB2, PRMT1, HSPE1-MOB4, MDK, DNPH1, HYKK, LHFPL3, ALDOA, TEAD4, GNAT1, RRAS, CCDC63, UQCC5, PRR12, SLC66A2, TRPM4, PPP1R16B, IFT81, PTN, KDM4A, PDE4D, DGKI, C2orf69, SLC68A1, TSSK6, CHRM4, SFXN2, SLC39A8, ZMYND10, DCP1A, EEF1AKMT3, ME1, TM6SF2, ASPHD1, SNRNP35, RAD54L2, NSUN6, CHRNB4, FCGRT, HIP1R, CUL9, CACNA2D2, BOLA2, ATG13, IMMP2L, SFMBT1, MARS2, PACSIN3, HYAL2, CALHM2, PRSS35, ZNF664, NDUFA6, GRIN2A, LRRC4B, ACTR1A, PARP8, PDCD11, SPA17, MRM2, SLC9B2, MANBA, GPN3, PITPNM2, ESAM, CCDC68, HCN1, SLC6A9, TIE1, CCDC92, RASSF1, AMIGO3, PSMA4, ELFN1, MED19, PIP4K2C, CPT1C, RBM26, TMX2, EPHX2, SLC9B1, SERPING1, TCF20, BORCS7, ZEB2, SNX3, TRIM8, DTX3, TNFRSF13C, XRCC3, TSPAN31, APEH, PPRC1, TRMT61A, PTPRF, ZNF408, DAG1, MST1R, DIABLO, DPH2, CHRNA3, INKA1, CD164, ZSCAN2, IGSF9B, CRK, SIAE, DDX55, MAU2, MOB4, IRF3, NEMP1, RSRC2, TMEM115, ELOVL1, CHRNA5, CACNA1C, KMT2E, EIF3B, PPP4C, PCCB, INHBC, FES, RNF123, RDH16, RGS6, LRP4, SLC43A1, ACP2, LHB, B3GAT1, POC1A, C12orf76, OGFOD2, BCL2L12, GLT8D1, NR2E1, KMT5A, SELENOH, RFLNA, MAN2A2, CCDC134, IP6K1, NRGN, BOLL, ABCB9, PPTC7, NDFIP2, AKT3, TCHP, BAG5, GLYCTK, BSN, COQ10B, KLF6, RAD9B, KCTD13, TBX6, SATB2, AVIL, ELAPOR2, C1QTNF4, TCF4, SMDT1, HYAL1, DGKZ, CDK4, G3BP1, SHISA8, ITIH1, SREBF2, NRBF2, PHETA2, HAPLN4, SEZ6L2, PLCL1, CAMKV, TKT, ZDHHC5, MST1, RPS11, PPM1M, WBP1L, ARTN, ELOVL7, ADAMTS7, MEI1, PITX3, F2, YPEL3, NMUR2, CUL3, CENPM, ZCCHC8, KCNG2, SRF, ZFYVE21, CACNB2, DENR, FLT3LG, COA8, NFKB1, CCDC25, SDCCAG8, CREB3L1, ATOX1, TTC12, TTBK1, GIGYF2, PUS7, BAP1, ATP23, SEMA3G, TIMM10, VPS37B, TRIM35, NAA11, UBA52, BDH2, GATAD2A, FAM216A, AMBRA1, CCDC24, ARHGEF25, TWF2, SRPK2, ALPK3, CYB561D2, PTK2B, ARHGAP1, ST3GAL3, WDR73, YJEFN3, AS3MT, ADM5, MAPK3, RPEL1, DOC2A, NFKB2, MUSTN1, WBP2NL, DMTF1, NCAN, SCARA3, UBA7, EMB, TYW5, NR1H3, NDUFAF2, STIMATE, RFTN2, IL20RB, ZNF592, MSI2
